Paper: PMC7313537
Gene lists read by software from the paper's tables and supplementary files (Rummagene). Names were converted to human gene symbols, whatever the organism studied; row order is not kept.

Column: pone.0231877.s004.docx-0-Kinase
Caption: INCB054828 at a concentration of 100 nM besides the 4 FGFR enzymes and VEGFR2 (**S2 Table**)  Percent inhibition data table.(DOCX)  Click here for additional data file
Genes (115): AKT1, AKT2, AKT3, ALK, AURKB, AURKC, AXL, BLK, BMX, BRSK1, BRSK2, BTK, CAMK2B, CAMK4, CDK2, CDK3, CHEK1, CHEK2, CLK2, CSF1R, CSNK1A1, DAPK1, DCLK1, DCLK2, DDR2, DYRK1B, DYRK3, DYRK4, EGFR, EPHA1, EPHA2, EPHA3, EPHA4, EPHA5, EPHA8, EPHB1, EPHB2, EPHB3, EPHB4, ERBB4, FES, FGFR1, FGFR2, FGFR3, FGFR4, FGR, FLT1, FLT3, FLT4, FRK, FYN, GCK, HIPK1, HIPK2, IGF1R, IKBKB, INSR, IRAK4, ITK, JAK2, KDR, KIT, LCK, LTK, LYN, MAP4K4, MAPKAPK2, MAPKAPK3, MAPKAPK5, MARK1, MARK2, MARK4, MELK, MET, MINK1, MST1, MST1R, NEK1, NEK2, PAK2, PAK3, PAK4, PASK, PIM1, PIM2, PIM3, PKD1, PKD2, PRKCA, PRKCG, PRKX, PTK2B, RAF1, RET, ROCK1, ROCK2, RPS6KA1, RPS6KA2, RPS6KA3, RPS6KA4, RPS6KA5, RPS6KA6, SGK1, SGK2, SGK3, SRC, STK10, STK3, SYK, TEC, TSSK1B, TSSK2, TXK, TYRO3, YES1

Column: pone.0231877.s003.docx-0-Enzyme
Caption: 1,000 nM indicating that INCB054828 exhibited high selectivity for the FGFR kinases (Fig 1C, **S1 Table**)  In Vitro activity of INCB054828 against a panel of Non-FGFR kinases.(DOCX)  Click here for additional data file
Genes (54): AKT1, AURKA, AXL, BRAF, BTK, CAMK2D, CDK2, CHEK1, CHEK2, CHUK, CLK3, DDR2, DYRK2, EGFR, EPHA2, EPHB4, ERBB4, FLT3, GSK3B, HIPK3, IGF1R, IKBKB, KDR, LCK, LRRK2, MAP3K8, MAPK8, MAPKAPK2, MINK1, NLK, NTRK1, PAK4, PHKG2, PIM1, PIM2, PLK3, PRKAA1, PRKCD, PTK2, RET, ROCK1, RPS6KA3, RPS6KB1, SGK1, SGK2, SGK3, SRC, SRPK3, STK10, STK4, SYK, TEK, TGFBR1, ZAP70
